Paper: PMC11208428
Source: Rummagene, which extracts columns of genes from supplementary tables. Genes are given as human symbols even where the study used another organism, and not in the table's order.

Column: 41598_2024_Article_65669.nxml-Table_2-n
Genes (5): C3, C6, C5, C2, C4A
